Paper: PMC9794594 (part 4 of 8)
Source: Rummagene, which extracts columns of genes from supplementary tables. Genes are given as human symbols even where the study used another organism, and not in the table's order.

Column: DataSheet_1.xlsx-ST4-Unnamed_2
Caption: 2021. For the ICGC-Pancreatic Cancer - Australia (ICGC-PACA-AU) cohort, data were obtained from the **Supplementary Material**  Click here for additional data file
Genes (2019): A2ML1, A4GALT, ABCA1, ABCA12, ABL2, ABTB3, ACAP2, ACKR3, ACOT9, ACP2, ACP7, ACSS3, ACTA2, ACTB, ACTBL2, ACTG1, ACTL6A, ACTN1, ACTR1A, ACTR3, ACVR1, ADA, ADAM10, ADAM12, ADAM17, ADAM19, ADAMTS14, ADAMTS16, ADAMTS2, ADAMTS4, ADAMTS5, ADAMTS6, ADAMTS7, ADAMTSL1, ADAMTSL4, ADAP2, ADARB1, ADCY7, ADGRB2, ADGRE2, ADGRF4, ADGRG3, ADK, ADM, ADORA2B, ADRA1B, ADRB2, ADSS1, AEBP2, AFAP1, AFAP1L1, AFAP1L2, AGO3, AGPAT4, AGRN, AGTRAP, AHNAK, AHNAK2, AHSA1, AJUBA, AKAP12, AKIP1, AKIRIN2, AKT1, AKT3, ALDH1A3, ALDH1L2, ALDOA, ALOX5AP, ALPK2, ALYREF, AMIGO2, AMMECR1L, AMOTL1, AMOTL2, AMPD3, AMPH, AMZ1, ANGPT2, ANGPTL4, ANKDD1A, ANKIB1, ANKLE2, ANKRD1, ANKRD11, ANKRD13D, ANKRD33B, ANKRD37, ANKRD50, ANLN, ANO1, ANO4, ANO6, ANOS1, ANTXR1, ANXA1, ANXA2, AP1M1, AP2M1, AP3S1, APBA2, APBB2, APLP2, APOBEC3G, APOBR, APOL1, APOL2, AQP9, ARAP1, AREG, ARFGAP1, ARHGAP10, ARHGAP20, ARHGDIA, ARHGDIB, ARHGEF17, ARHGEF19, ARHGEF25, ARID5A, ARL10, ARL4C, ARL4D, ARL6IP6, ARMH4, ARPC2, ARRDC3, ARSB, ARSI, ASAP1, ASCC2, ATF7IP, ATG9B, ATL3, ATMIN, ATOSB, ATP10A, ATP11C, ATP13A3, ATP1B3, ATP6V1D, ATP8B3, ATXN7L3, AXL, AZIN2, B3GAT3, B3GLCT, B3GNT5, B4GALNT1, B4GALT1, B4GALT5, BACH2, BAG2, BAG3, BAIAP2, BANF1, BASP1, BATF3, BAZ1B, BCAP29, BCAR1, BCAR3, BCAT1, BCL2A1, BCL9L, BDNF, BEAN1, BEND6, BEST1, BGN, BICC1, BICD2, BID, BIRC2, BIRC7, BLCAP, BLMH, BLVRA, BMAL1, BMAL2, BMP1, BMP8A, BMP8B, BMPR1B, BMS1, BNC2, BNIP2, BNIP3L, BTBD10, BTBD19, BZW1, C16orf46, C1QC, C1QTNF3, C1QTNF5, C1QTNF6, C1R, C1S, C5AR2, C5orf46, C6orf15, C8orf58, C8orf88, CAB39, CABYR, CALB2, CALD1, CALHM5, CALR, CALU, CAMSAP1, CAMSAP2, CAP1, CAPG, CAPNS1, CAPRIN2, CAPZA1, CAPZB, CARD19, CARM1, CASP4, CAST, CATSPER1, CAV1, CAV2, CAVIN1, CAVIN3, CAVIN4, CBARP, CBL, CBX1, CBX3, CCBE1, CCDC102A, CCDC102B, CCDC137, CCDC167, CCDC71L, CCDC74A, CCDC74B, CCDC8, CCDC80, CCDC92, CCL11, CCL13, CCL2, CCL8, CCM2, CCN1, CCN2, CCN4, CCR1, CD109, CD14, CD163, CD200, CD209, CD248, CD274, CD276, CD300A, CD300C, CD300E, CD300LF, CD33, CD40, CD44, CD59, CD70, CD72, CD80, CD83, CD86, CD99, CDA, CDC27, CDC42SE1, CDC45, CDCA4, CDCA5, CDH11, CDH13, CDH2, CDH26, CDH3, CDK14, CDK15, CDK17, CDK2, CDK2AP1, CDK5R1, CDK6, CDKN1A, CDKN2D, CDYL, CDYL2, CEBPB, CELSR1, CENPW, CEP112, CEP170, CEP250, CEP295NL, CERCAM, CERS5, CFAP20, CFAP251, CFAP45, CFDP1, CFH, CFL1, CGB5, CGB7, CGB8, CHEK1, CHIC2, CHN1, CHPF, CHST1, CHST11, CHST14, CHST15, CHST3, CHST6, CHST7, CHSY1, CHSY3, CHURC1-FNTB, CILP, CIMAP1B, CIZ1, CKAP2L, CKAP4, CKAP5, CLASP1, CLCA2, CLCA4, CLCF1, CLDN1, CLDND1, CLEC11A, CLEC2B, CLEC5A, CLEC7A, CLIC4, CLIP1, CLIP3, CLIP4, CLMB, CLMP, CLTC, CLTCL1, CLXN, CMTM3, CMTM7, CNEP1R1, CNIH3, CNN2, CNN3, CNOT2, CNPY4, CNRIP1, CNTNAP3, CNTROB, COG4, COL10A1, COL11A1, COL12A1, COL13A1, COL15A1, COL18A1, COL1A1, COL1A2, COL22A1, COL24A1, COL4A1, COL4A2, COL4A5, COL5A1, COL5A2, COL5A3, COL6A1, COL6A2, COL6A3, COL6A6, COL8A1, COL8A2, COLEC12, COLGALT1, COMMD2, COMMD9, COMP, COPS8, COPZ2, CORO1C, CORO6, COTL1, COX6B2, CPAP, CPNE1, CPNE2, CPNE8, CPOX, CPSF2, CPXM1, CPZ, CRABP2, CREB1, CRIP2, CRLF1, CRYAB, CSGALNACT2, CSMD2, CSNK1G1, CSNK2B, CSRP2, CST6, CSTB, CTHRC1, CTNNAL1, CTNNBL1, CTSB, CTSC, CTSD, CTSK, CTSV, CTSZ, CTTN, CTTNBP2NL, CTU2, CUEDC1, CXCL8, CYP26A1, CYP27C1, CYRIA, CYRIB, CYTH3, CYTH4, CYTL1, DAB2, DACT1, DAGLB, DAPK3, DAPP1, DARS1, DAW1, DBN1, DCAF5, DCAKD, DCBLD1, DCBLD2, DCHS1, DCLK2, DCLK3, DCSTAMP, DCTN1, DCUN1D3, DCUN1D5, DDI2, DDIAS, DDIT4, DDR2, DDX24, DDX41, DDX47, DDX56, DDX60, DDX60L, DENND2C, DENND3, DENND5A, DERA, DGKA, DGKI, DHRS9, DHX38, DIAPH3, DIO2, DKK1, DLC1, DLEU7, DLG5, DLGAP5, DLST, DLX5, DMBX1, DNAH11, DNAH17, DNAJB4, DNAJB5, DNAJB6, DNAJC13, DNAJC7, DNAJC9, DNM1L, DNMT1, DPY19L1, DPYD, DPYSL3, DPYSL4, DRAP1, DRC11, DRP2, DSC3, DSE, DSG3, DST, DTYMK, DUOX1, DUOXA1, DUSP1, DUSP5, DUSP7, DVL3, DYNC1H1, DYNC1I2, DYNLL1, DYSF, DZIP1, E2F7, ECM1, EDARADD, EDN2, EDNRA, EEA1, EFEMP1, EFEMP2, EFS, EFTUD2, EGFL6, EGFLAM, EGFR, EGR2, EHBP1L1, EHD2, EHD4, EHMT1, EID3, EIF1AD, EIF2B2, EIF2S1, EIF3B, EIF4A3, EIF4G1, EIF4H, EIF6, ELFN1, ELK3, ELOC, ELOVL5, EMC1, EME1, EMILIN1, EMILIN2, EML1, EMP1, EMP3, ENKUR, ENO1, ENO2, ENPEP, ENTHD1, ENTPD7, EPHA2, EPHB2, EPN2, EPSTI1, EPYC, EREG, ERFE, ERGIC2, ERMN, ERO1A, ERRFI1, ESM1, ESYT2, ETNK2, ETS1, EVA1A, EVA1B, EVC, EVC2, EVL, EXOC7, EXT1, EXT2, EXTL1, EXTL2, EYA1, EYA4, F13A1, F2R, F3, FAAP100, FABP3, FADD, FADS3, FAF2, FAM171A2, FAM180A, FAM20A, FAM20C, FAM219A, FAM220A, FAM234B, FAM3C, FAM50A, FAM89B, FAP, FAT2, FAT3, FBLN2, FBN1, FBXL2, FBXL7, FBXO36, FCER1G, FCF1, FCGR1A, FCGR2A, FCGR3A, FCGR3B, FCRLB, FEN1, FER, FERMT1, FERMT2, FEZ1, FEZ2, FGD1, FGD6, FGF1, FGF11, FGF2, FHL3, FHOD1, FHOD3, FIBIN, FIGNL1, FKBP10, FKBP14, FKBP15, FKBP3, FKBP7, FKBP9, FLII, FLNA, FLNC, FLRT3, FLT1, FMNL1, FMNL3, FMO1, FN1, FNDC1, FNDC3B, FNTB, FOSL2, FOXC1, FOXK2, FOXO1, FPR1, FPR2, FPR3, FRMD5, FRMD6, FRMD8, FSCN1, FST, FSTL1, FSTL3, FTH1, FTO, FTSJ1, FTSJ3, FUBP3, FUOM, FXR1, FYTTD1, FZD1, FZD2, FZD6, G0S2, GABARAPL1, GABPB1, GADD45B, GAL3ST4, GALNS, GALNT13, GALNT15, GALNT2, GANAB, GAPDH, GAPVD1, GAS1, GAS2L1, GAS7, GASK1B, GATA3, GBE1, GBF1, GBP5, GCSH, GDF11, GDF6, GDI1, GEM, GFPT2, GINS2, GJA1, GJB2, GJB3, GJB4, GJB5, GJB6, GJC1, GLA, GLG1, GLI2, GLI3, GLIPR1, GLIPR2, GLIS2, GLRX3, GLT8D2, GNA12, GNA15, GNAI2, GNB4, GOLGA2, GOLT1B, GOPC, GPC1, GPC6, GPCPD1, GPM6B, GPNMB, GPR107, GPR176, GPR68, GPR84, GPR85, GPR87, GPRIN1, GPSM1, GPX4, GPX7, GPX8, GRB2, GREM1, GRHL3, GRINA, GSDMC, GSDME, GSTO1, GSTT2B, GTF2A2, GTF3C1, GXYLT2, GYS1, H2AJ, HACD1, HAPLN1, HAPLN3, HAS1, HAS2, HAS3, HAT1, HAVCR2, HCAR2, HCFC1R1, HCN2, HDAC7, HDAC9, HEATR6, HEBP1, HECW1, HEG1, HEPHL1, HERC5, HES4, HEXA, HEXIM1, HEY1, HEY2, HGS, HIC1, HIF1A, HIKESHI, HILPDA, HIVEP2, HK3, HLX, HMCN1, HMGA1, HMGB3, HMGXB3, HMGXB4, HMOX1, HOMER1, HOMER3, HOOK3, HOXA1, HOXA3, HOXB8, HOXD8, HRAS, HRH1, HS3ST3A1, HS3ST3B1, HSD17B14, HSD17B6, HSDL1, HSF2BP, HSP90AA1, HSPA12A, HSPA12B, HSPA13, HSPA1A, HSPA5, HSPB2, HSPG2, HTR7, HTRA1, HTRA2, HTRA3, HVCN1, HYCC1, IBSP, ICAM1, ICAM5, ID1, IDH3G, IER5, IER5L, IFFO1, IFI16, IFI27, IFI44, IFI44L, IFIT1, IFIT2, IFIT3, IFITM10, IFITM3, IFNGR1, IGDCC4, IGF1R, IGFBP3, IGFBP5, IGFBP6, IGFL1, IGFL2, IGLON5, IKBIP, IL11, IL13RA2, IL1A, IL1R1, IL1RAP, IL1RN, IL20RB, IL21R, IL2RA, IL31RA, IL4I1, IL4R, IL6, ILK, INHBA, INKA1, INPP4B, INPP5E, INPP5F, INSYN2B, INTS4, INVS, IQCJ-SCHIP1, IRF7, ISG15, ISLR, ISM1, ITCH, ITGA11, ITGA2, ITGA3, ITGA5, ITGA6, ITGAV, ITGAX, ITGB1, ITGB1BP1, ITGB3, ITGB4, ITGB5, ITPKC, ITPRIP, ITPRIPL2, IVL, JAG1, JAG2, JARID2, JCAD, JMJD6, JPH2, JPT1, JUP, KANK4, KATNAL1, KBTBD2, KCMF1, KCND2, KCNG1, KCNJ2, KCNMB4, KCNQ5, KCTD10, KCTD11, KCTD5, KDM1A, KDM2A, KERA, KIAA0930, KIAA1549L, KIF14, KIF18A, KIF20A, KIF23, KIF26B, KIF3C, KIF7, KIFC3, KIRREL1, KISS1, KLC1, KLC2, KLC3, KLF10, KLF7, KLHDC7B, KLHL22, KLHL4, KLHL5, KLHL7, KLK10, KLK5, KLK6, KLK8, KMO, KNSTRN, KNTC1, KPNA2, KPNA4, KPNB1, KRT13, KRT14, KRT16, KRT19, KRT5, KRT6A, KRT6B, KRT6C, KRT80, KRT81, KTN1, KYAT1, KYNU, L1CAM, L3HYPDH, L3MBTL3, LAMA1, LAMA3, LAMA4, LAMB1, LAMC1, LAMC2, LARP6, LAT2, LATS2, LAYN, LBH, LCAT, LCP2, LDHA, LDLRAD3, LEF1, LGALS1, LHFPL2, LIF, LILRA5, LILRA6, LILRB2, LILRB3, LILRB5, LIMK1, LIMS1, LITAF, LLGL1, LMAN2L, LMCD1, LMLN, LNPK, LOX, LOXL1, LOXL2, LOXL3, LOXL4, LPAR1, LPCAT2, LPXN, LRP1, LRP12, LRRC15, LRRC17, LRRC25, LRRC32, LRRC40, LRRC8A, LRRC8C, LRRN4, LTBP1, LTBP2, LTBR, LUM, LUZP1, LY6D, LY6E, LYPD1, LYPD3, LZTR1, LZTS1, LZTS2, MACF1, MACROH2A2, MAD1L1, MAD2L2, MAF, MAFB, MAGOHB, MALL, MALT1, MAML2, MAN1B1, MAP1A, MAP1LC3B, MAP2K1, MAP3K3, MAP3K4, MAP3K7, MAP3K8, MAP4K5, MAP7D1, MAP7D3, MAPK11, MAPK12, MAPK7, MAPKAP1, MAPKBP1, MARCO, MARK3, MARVELD1, MASTL, MB21D2, MBD2, MCC, MCEMP1, MCFD2, MCM10, MCM2, MCM5, MDFI, MDFIC, MEAK7, MED15, MED21, MED27, MEDAG, MEGF6, MEIS3, MELTF, MET, METRNL, MEX3A, MEX3B, MEX3D, MFAP2, MFAP5, MFGE8, MICAL2, MICALL1, MICB, MID2, MIER2, MIF, MINDY2, MLLT11, MMD, MME, MMP11, MMP13, MMP14, MMP16, MMP17, MMP19, MMP2, MMP8, MMP9, MMS19, MN1, MNAT1, MOB3A, MORC2, MORF4L1, MORF4L2, MOSPD1, MOV10L1, MPDZ, MPHOSPH6, MPP1, MPP2, MPRIP, MPZL2, MRAS, MRGBP, MRM2, MROH6, MRPL28, MSANTD3, MSC, MSN, MSR1, MSRB3, MSX1, MT1X, MT2A, MTCL3, MTHFD1L, MTMR2, MTSS2, MUC16, MXRA5, MXRA7, MXRA8, MYADM, MYBL1, MYH10, MYH9, MYL6B, MYL9, MYO1E, MYO1G, MYO5A, MYO9B, MYOF, N4BP1, NABP1, NAGK, NAGS, NAMPT, NAP1L4, NARF, NAV1, NCAM2, NCAPH, NCBP2, NCF2, NCK1, NCOR2, NCS1, NDEL1, NDRG1, NDST1, NEDD1, NEDD8, NEMP2, NETO1, NFATC4, NFE2L1, NFIL3, NFKBIA, NIBAN2, NID1, NID2, NIN, NINJ1, NIP7, NIPAL4, NKD2, NKIRAS2, NKX3-2, NLGN2, NLRP3, NMB, NMI, NMT1, NNMT, NOCT, NOD1, NOD2, NOG, NOTCH2, NOTCH3, NOX4, NPC1, NPEPPS, NPHP3, NPLOC4, NR3C1, NRBF2, NRBP1, NREP, NRG1, NRIP3, NRM, NRP1, NRP2, NRSN2, NT5E, NTAN1, NTF4, NTM, NTNG2, NUAK1, NUDCD1, NUDT1, NUDT11, NUMBL, NUP188, NUP50, NUP85, NUP93, NUPR1, NUTF2, NXN, NXPH3, NXPH4, OAS2, OAS3, ODF2, OGFOD1, OLFML2B, OLFML3, OLR1, OPN3, OPRL1, OSBPL11, OSBPL3, OSBPL8, OSCAR, OSM, OSMR, OTUD4, P2RY2, P2RY6, P3H1, P3H3, P3H4, P4HA1, P4HA2, P4HA3, PABPC4L, PACS1, PADI1, PADI3, PAFAH1B2, PAK2, PALLD, PALM2AKAP2, PANX1, PANX2, PAPPA, PARD6G, PARP14, PARP9, PARVB, PCDH12, PCDH7, PCDHGA12, PCDHGC3, PCDHGC5, PCNX1, PCNX4, PCOLCE, PCOLCE2, PDCD1LG2, PDE10A, PDGFB, PDGFC, PDGFRB, PDGFRL, PDK1, PDLIM2, PDLIM3, PDLIM4, PDLIM7, PDPN, PEA15, PEDS1, PEG10, PERP, PFDN1, PFDN2, PFKP, PFN1, PGAM1, PGBD1, PGF, PGK1, PGS1, PHACTR1, PHF13, PHF19, PHF20, PHF20L1, PHF23, PHLDA1, PHLDA3, PHLDB2, PHTF2, PI15, PI4K2A, PIAS3, PICALM, PIERCE1, PIK3CD, PILRA, PIM1, PITPNC1, PITPNM2, PJA1, PKIA, PKM, PLA2G15, PLA2G5, PLAT, PLAU, PLAUR, PLBD2, PLD3, PLEC, PLEK2, PLEKHG2, PLEKHG5, PLEKHM2, PLEKHO1, PLEKHO2, PLIN2, PLIN3, PLK2, PLK3, PLK4, PLOD1, PLOD2, PLPP4, PLPP7, PLPPR2, PLS3, PLSCR3, PLXNB2, PLXNC1, PLXND1, PMAIP1, PMEPA1, PML, PMP22, PNMA8A, PODNL1, POFUT2, POFUT4, POGLUT2, POGLUT3, POLR2G, POLR3D, POMT2, POPDC3, POSTN, PPARD, PPBP, PPEF1, PPFIBP1, PPIA, PPIL4, PPL, PPME1, PPP1CA, PPP1R12A, PPP1R13L, PPP1R14B, PPP1R15A, PPP1R18, PPP1R3G, PPP2R5B, PPP4R1, PPTC7, PRAF2, PRDM1, PRICKLE1, PRICKLE2, PRKD1, PRKD3, PRMT1, PRNP, PRR11, PRR16, PRRG1, PRRX1, PRRX2, PRSS23, PRXL2C, PSEN1, PSMA1, PSMA2, PSMB7, PSMC1, PSMC3, PSMC3IP, PSMC5, PSMD11, PSMD12, PSMD13, PSMD14, PSMD2, PSMD7, PSMD8, PSMG3, PTGDR, PTGES, PTGIR, PTGS1, PTHLH, PTK7, PTPDC1, PTPN1, PTPN12, PTPN13, PTPN14, PTPRD, PTPRE, PTPRO, PTPRU, PTX3, PWWP3B, PXDN, PXDNL, PXN, PYGL, PYGO1, QKI, QTMAN, RAB1B, RAB23, RAB2B, RAB31, RAB32, RAB33A, RAB34, RAB38, RAB3IL1, RAB6A, RAB7A, RABEPK, RAC1, RAC2, RAC3, RAD51C, RAET1G, RAET1L, RAI14, RALA, RALB, RALGDS, RAN, RANBP1, RAP1B, RAP2B, RARRES2, RASA1, RASAL2, RASGRF2, RASL12, RASSF8, RBAK, RBFOX2, RBMS2, RCE1, RCN3, RCOR1, RDX, RECK, RECQL, REEP3, RELT, RFC2, RFC4, RFLNB, RFX8, RGS16, RGS17, RGS19, RGS20, RGS4, RHBDF1, RHBDF2, RHCG, RHOC, RHOD, RHOF, RHOG, RHOQ, RIC1, RIF1, RILPL1, RIMKLB, RIPK2, RIPOR1, RIPOR3, RNASE2, RND3, RNF121, RNF122, RNF144A, RNF149, RNF169, RNF19B, RNF213, RNF215, RNF216, RNF217, RNF40, RNGTT, ROBO1, ROBO3, ROR2, RORB, RP1, RP9, RPGRIP1L, RPL26L1, RPP30, RPS6KB1, RPTN, RRAS, RRAS2, RSAD2, RTEL1, RTL8B, RTL8C, RTN4, RUBCNL, RUFY2, RUNX2, RUSC2, RXFP1, RYK, S100A10, S100A11, S100A16, S100A2, S100A3, S100A8, S100A9, S100PBP, S1PR2, S1PR3, S1PR5, SACK1A, SACS, SALL4, SAMD15, SAMD4A, SAMD8, SAMD9, SAMD9L, SAMSN1, SAP130, SAP30BP, SAR1A, SARNP, SART1, SBF2, SBNO2, SCARF2, SCHIP1, SCRN1, SDS, SEC14L1, SEC14L2, SEC23A, SEC31A, SEC61G, SEMA3A, SEMA3C, SEMA3D, SEMA3F, SEMA4B, SEMA4C, SEMA7A, SERPINB2, SERPINB3, SERPINB4, SERPINB5, SERPINB7, SERPINB9, SERPINE1, SERPINE2, SERPING1, SERPINH1, SERTAD2, SERTAD3, SET, SF3B2, SFN, SFRP2, SFXN3, SGCD, SGCE, SGIP1, SH2B3, SH2D1B, SH2D5, SH3GL1, SH3PXD2A, SH3PXD2B, SHANK1, SHC1, SHCBP1, SHISA4, SHKBP1, SHROOM4, SIGLEC1, SIGLEC5, SIGLEC7, SIGLEC9, SIK1, SIPA1, SIRPA, SIRPB2, SIX4, SKA2, SLAMF8, SLAMF9, SLC11A1, SLC12A4, SLC12A6, SLC15A3, SLC15A4, SLC16A6, SLC20A1, SLC22A4, SLC24A2, SLC25A12, SLC25A43, SLC2A1, SLC2A3, SLC2A4RG, SLC2A9, SLC31A2, SLC35F2, SLC37A2, SLC38A12, SLC38A5, SLC38A6, SLC38A7, SLC39A10, SLC39A13, SLC43A3, SLC4A3, SLC5A3, SLC6A1, SLC71A2, SLC7A5, SLC7A6, SLCO1B3, SLCO3A1, SLFN11, SLFN12, SLFN5, SLITRK4, SLPI, SMAD3, SMAD7, SMARCA1, SMARCAL1, SMARCB1, SMC3, SMC6, SMO, SMS, SMURF2, SNAI1, SNAI2, SNAPC1, SNCAIP, SNRNP25, SNRPA1, SNTB2, SNW1, SNX29, SOCS1, SOCS3, SORCS2, SOX11, SOX4, SP100, SP110, SP6, SPAG9, SPARC, SPATS2, SPATS2L, SPDL1, SPECC1, SPESP1, SPHK1, SPI1, SPIN1, SPIN4, SPINDOC, SPNS1, SPOCD1, SPOCK1, SPON2, SPP1, SPRED3, SPRR1B, SPRR2A, SPRR3, SPSB1, SPTLC1, SRGAP2B, SRGAP2C, SRPX2, SRRD, SRRM3, SSC5D, SSH1, SSPN, SSRP1, ST3GAL2, ST6GAL2, ST6GALNAC5, ST8SIA1, ST8SIA2, STAM, STARD3, STARD3NL, STAT2, STC1, STIP1, STK17A, STK25, STMN3, STON1, STON1-GTF2A1L, STRAP, STRIP2, STX11, STX2, SUGCT, SULF1, SULF2, SUMO2, SUN1, SUSD5, SYDE1, SYNC, SYNDIG1, SYTL3, TAB2, TAGLN, TANC2, TANGO6, TAX1BP3, TBC1D10A, TBC1D2, TCEAL9, TCF7L1, TCHH, TCTN2, TDO2, TEAD1, TENM2, TENM3, TENM4, TENT5B, TES, TEX30, TFAP2A, TFE3, TFG, TGFA, TGFB1, TGFB1I1, TGFB2, TGFB3, TGFBI, TGM1, TGM2, THBD, THBS1, THBS2, THBS3, THY1, TIAM1, TICAM2, TIMP2, TIMP3, TK1, TLK2, TLR2, TLR6, TM4SF19, TMC6, TMED1, TMED7-TICAM2, TMEFF1, TMEM121, TMEM158, TMEM184B, TMEM185B, TMEM200A, TMEM200B, TMEM237, TMEM255B, TMEM26, TMEM40, TMEM44, TMEM52B, TMEM87A, TMOD3, TMPRSS11D, TMPRSS11E, TMSB10, TMTC3, TNC, TNFAIP1, TNFAIP2, TNFAIP3, TNFAIP6, TNFRSF12A, TNFRSF19, TNFRSF1A, TNFRSF6B, TNFRSF9, TNFSF4, TNFSF9, TNIP3, TNNT1, TNS4, TOM1, TOX2, TP53BP1, TP63, TP73, TPBG, TPD52L2, TPI1, TPM2, TPM4, TPST1, TPST2, TPTEP2-CSNK1E, TPX2, TRAM2, TREM1, TRIL, TRIM22, TRIM47, TRIM5, TRIM6, TRIO, TRIP10, TRIP12, TRIP13, TRMT112, TRO, TRPC1, TRPS1, TSC22D2, TSHZ3, TSKU, TSPAN2, TSPAN4, TSPAN5, TSPAN9, TTBK2, TTC7B, TTC9, TTPAL, TUB, TUBA1A, TUBA1B, TUBA1C, TUBB, TUBB3, TUBB6, TUBGCP2, TULP3, TUT7, TWIST1, TWIST2, TXNDC9, TXNRD1, TYMP, U2SURP, UACA, UBA6, UBAC1, UBC, UBE2A, UBE2C, UBE2D1, UBE2E2, UBE2E3, UBE2I, UBE2S, UBE2Z, UBFD1, UBTD1, UBXN7, UCHL1, UFD1, UHRF2, ULBP1, ULBP2, ULBP3, UNC13D, UNC5A, UNC5B, UNC5C, UPP1, UROS, USP10, USP31, USP32, USP5, USP6, UXS1, VAC14, VASH2, VASN, VAT1, VAV1, VCAM1, VCAN, VCL, VEGFA, VEGFC, VGLL3, VGLL4, VIM, VSIG4, VSNL1, VSTM4, WARS1, WASHC4, WBP11, WDFY1, WDHD1, WDR41, WDR86, WIPF1, WNT10A, WNT2, WNT5A, WNT7A, WNT7B, WSB1, WT1, WTIP, WWC2, WWTR1, XAF1, XIRP1, XPO1, XPO6, XXYLT1, XYLT2, YAP1, YBX3, YEATS2, YIF1B, YKT6, YWHAG, YWHAQ, YWHAZ, ZBED2, ZBTB1, ZBTB17, ZBTB38, ZBTB43, ZC3HAV1L, ZCCHC9, ZDHHC18, ZDHHC5, ZDHHC8, ZEB2, ZFHX4, ZFP36L1, ZFP92, ZFPM2, ZFYVE16, ZFYVE26, ZNF185, ZNF23, ZNF281, ZNF331, ZNF365, ZNF385A, ZNF410, ZNF469, ZNF474, ZNF521, ZNF532, ZNF668, ZNF750, ZNFX1, ZNRD2, ZSWIM4, ZYX

Column: DataSheet_1.xlsx-ST4-Unnamed_4
Caption: 2021. For the ICGC-Pancreatic Cancer - Australia (ICGC-PACA-AU) cohort, data were obtained from the **Supplementary Material**  Click here for additional data file
Genes (1040): A1CF, A4GNT, AACS, ABAT, ABCA5, ABCC6, ABCD3, ABCG5, ABCG8, ABHD14B, ABHD17B, ABLIM1, ACACB, ACAD10, ACAD8, ACADM, ACADS, ACADSB, ACE2, ACER2, ACOX1, ACSL6, ACSS1, ACSS2, ACTL10, ACTR3B, ACVR1B, ACY3, ADAMTS19, ADARB2, ADD3, ADGRF3, ADGRG2, ADH1A, ADH1C, ADH6, AFG3L2, AFTPH, AGA, AGFG2, AGMAT, AGR2, AGR3, AHCYL2, AIFM1, AK7, AKAP1, AKAP19, AKAP7, AKR1B10, AKR1C4, AKR7A3, AKR7L, ALAD, ALDH1A1, ALDH2, ALDH3A2, ALDH5A1, ALDH9A1, ALDOB, ALG5, AMIGO1, AMT, ANAPC16, ANG, ANGEL2, ANK3, ANKAR, ANKEF1, ANKRA2, ANKRD24, ANKRD40CL, ANKS4B, ANO5, ANXA13, ANXA4, AOC1, AP3M1, AP5M1, APAF1, APIP, APOB, APOBEC1, AQP10, AQP11, AQP7, ARFGEF3, ARHGAP6, ARHGDIG, ARHGEF38, ARMCX5, ARRB1, ARRDC4, ARSD, ARSL, ART3, ASB12, ASB8, ASRGL1, ATG4A, ATP10B, ATP13A4, ATP1B1, ATP2A3, ATP5F1A, ATP6V0A2, ATP7B, ATP8A1, ATP8B1, ATXN7L3B, AUH, AZGP1, B3GALT2, B4GAT1, BCDIN3D, BCL11B, BCL2L14, BCOR, BDH1, BEND7, BEX5, BICDL1, BKGD, BLNK, BMX, BNIP5, BSPRY, BTG2, BTNL3, BTNL9, C1orf115, C1orf210, C1orf226, C20orf202, C2CD2L, C2CD4B, C2CD4D, C2CD5, C2orf15, C2orf72, C4orf33, C9orf152, CA2, CA8, CACNA1D, CADPS, CADPS2, CALML4, CAMK2D, CAPN6, CARMIL3, CASC3, CASP7, CAT, CATSPER3, CATSPERB, CBR4, CBX7, CCDC125, CCDC149, CCDC25, CCDC28A, CCL15, CCNG1, CCSER1, CD164, CD24, CDC14B, CDCA7, CDH17, CDHR5, CDKN2AIP, CDNF, CDX2, CEACAM7, CEBPA, CES2, CES3, CFAP65, CFAP92, CHD1L, CHDH, CHIC1, CHN2, CHPT1, CHRFAM7A, CHRM1, CHRM3, CHRNA7, CHST5, CHTOP, CIDEB, CLCN5, CLEC3B, CLMN, CLUH, CLYBL, CMBL, CNNM3, CNPPD1, CNST, COBL, COG2, COG3, COG7, COL28A1, COP1, COQ7, COQ8A, COQ9, COX10, CPT1A, CRACD, CRADD, CRB3, CREB3L1, CREB3L3, CREB3L4, CRIPTO, CRIPTO3, CRISP2, CRYL1, CST3, CTR9, CTSS, CYB5A, CYB5D1, CYP20A1, CYP2B6, CYP2C8, CYP2J2, CYP2R1, CYP39A1, CYP3A7, CYP4V2, CYSTM1, DACH1, DAPK2, DAPL1, DCAF11, DCDC2, DCLRE1A, DDAH1, DDC, DEGS2, DELE1, DENND11, DET1, DFFB, DGKE, DHRS11, DISP1, DLD, DLG3, DMTN, DNAH12, DNAH6, DNAJC22, DNAJC28, DNASE1, DNASE1L3, DOP1A, DOP1B, DUSP16, DUSP8, ECI2, EDEM3, EDN3, EDRF1, EFCAB6, EGLN1, EIF2AK3, EIF4EBP2, EIF5, ELAC1, ELAPOR1, ELOVL7, EML5, ENAM, ENHO, ENTPD8, ENTREP1, EPB41, EPB41L4B, EPHA10, EPHX2, ERBB3, ERCC5, ERICH5, ERP29, ESRP2, ETFDH, ETNK1, EXOC6, F5, FAAH, FAAH2, FAIM2, FAM107B, FAM117B, FAM171A1, FAM174B, FAM177B, FAM217A, FAM221A, FAM222A, FAM3B, FAM3D, FAN1, FARP2, FASTKD1, FASTKD5, FBP2, FBXL14, FBXO21, FBXO25, FBXO9, FCSK, FFAR4, FGF13, FGFBP3, FGFR2, FH, FHIT, FKBP11, FLVCR1, FMO4, FMO5, FOXA2, FOXA3, FOXO4, FOXP4, FRAT1, FRAT2, FSAF1, FUT4, FXN, FZD5, GABRA2, GABRA4, GADD45G, GAGE13, GAGE8, GALM, GALNT4, GALNT6, GALNT8, GAS2, GATA6, GATM, GBA3, GCFC2, GCOM1, GEMIN4, GFI1B, GFPT1, GGT6, GGT7, GIPC2, GJB1, GKAP1, GKN1, GKN2, GLOD5, GLS2, GLYATL1, GLYCTK, GMDS, GNAT3, GNG13, GNPAT, GOLPH3L, GOT1, GP9, GPATCH4, GPC5, GPD1, GPD1L, GPHN, GPR108, GPT, GPT2, GPX2, GRAMD1B, GRAMD1C, GSE1, GSR, GSTA1, GSTA2, GSTA4, GSTM4, GTF2IRD2, GUCD1, GUCY2C, GUF1, HABP2, HADH, HDDC3, HDHD2, HDHD3, HDHD5, HEPACAM2, HES6, HGD, HHAT, HHEX, HIBCH, HID1, HINT3, HIP1R, HIPK2, HMGN5, HMX3, HNF1A, HNF1B, HNF4A, HNF4G, HR, HSD11B2, HSD17B2, HSD17B4, HSDL2, HYAL1, HYKK, IBA57, ICA1, IDNK, IFT172, IFT88, IGFALS, IGFN1, IL17RB, IL22RA1, IL23R, IMPA2, ING3, ING5, INPP1, INPP5J, INTS10, IPCEF1, IQGAP2, IRAK1BP1, ISOC1, ITLN1, ITPRID1, IYD, JADE1, JTB, KALRN, KAT14, KAZALD1, KBTBD11, KCNE3, KCNJ11, KCNJ3, KCNK10, KCNK5, KCNQ1, KCTD14, KCTD19, KHK, KIAA0319L, KIAA0513, KIF12, KIF16B, KIF21A, KIF21B, KIF3B, KIZ, KLC4, KLHDC2, KLHDC9, KLK1, KRTAP10-3, KY, LANCL2, LARGE1, LDHD, LEAP2, LETMD1, LGALS2, LGALS4, LGR4, LHFPL3, LIAS, LIMD1, LIPT1, LIPT2, LNX1, LNX2, LPIN1, LRRC26, LRRC36, LRRC66, LRRC7, LRRC75A, LRRC8B, LY6G5C, LY6G6D, LYPD6, LYRM1, LYZ, MACO1, MAN2A2, MAOA, MAP2K6, MAP3K14, MAP3K21, MAP7, MARF1, MARS2, MARVELD3, MAST3, MAT2A, MATN2, MCCC2, MCEE, MCF2L, MCTP2, ME1, MECOM, METTL13, METTL25B, MFSD6, MFSD6L, MGAM2, MIA3, MID1IP1, MINDY1, MIOS, MKKS, MLH3, MLXIPL, MLYCD, MMAB, MNX1, MOAP1, MPC2, MRAP2, MS4A8, MSRA, MT1G, MTERF2, MTHFD2L, MTMR10, MTRES1, MTRF1, MTURN, MTUS1, MUC13, MYCN, MYH7B, MYO1A, MYO7B, MYOM1, MYOM2, MYORG, MYRIP, NAA16, NAPEPLD, NAXD, NCOA5, NCR3LG1, NDRG2, NEB, NEDD4L, NEK3, NELL1, NEURL1, NFATC3, NFIA, NFIB, NHEJ1, NHERF4, NLRP11, NLRP9, NMNAT3, NOSTRIN, NPC1L1, NPHS2, NPM2, NPNT, NR0B2, NR3C2, NR5A2, NRAP, NSG1, NSMCE4A, NSUN6, NSUN7, NT5DC1, NUBP1, NUDT12, NUDT16, NUDT7, OARD1, ODC1, ODR4, OMA1, ORC5, ORMDL3, OSBPL2, OTC, OVOL2, PABIR1, PAFAH2, PAH, PAIP2B, PAN2, PANK1, PAQR8, PARD6A, PARM1, PARP1, PCCA, PCK2, PCM1, PCNX2, PDCD4, PDE11A, PDE8A, PDHA1, PDK2, PDPK1, PDSS2, PDX1, PDXDC1, PEX11A, PFKFB2, PGAP4, PGBD2, PGC, PGPEP1, PHF8, PHGR1, PHKA2, PHKB, PHLPP1, PHOSPHO2, PIGH, PIGM, PIGP, PIGR, PIK3C2B, PIP5K1B, PIWIL2, PIWIL4, PKDCC, PKP2, PLA2G10, PLA2G4A, PLA2G6, PLAAT1, PLCB4, PLCE1, PLCH1, PLD1, PLEKHA6, PLEKHB1, PLEKHG4, PLEKHG7, PLEKHH1, PLEKHJ1, PLEKHS1, PLLP, PLXNA2, PMPCB, PNPLA7, POC1B, POF1B, POLD3, POLR3B, POLR3E, POLR3GL, POU2AF3, PPARGC1A, PPFIBP2, PPM1B, PPM1H, PPP1R13B, PPP1R15B, PPP1R1B, PPP1R36, PPP1R9A, PPP2R5A, PRADC1, PRDM16, PREPL, PRKAB1, PRLR, PROZ, PRPSAP2, PRR15L, PRSS16, PRSS41, PRUNE1, PSAPL1, PSEN2, PTCH1, PTGDR2, PTGR3, PTH2R, PTPN18, PTPRN2, PXMP2, QRSL1, R3HCC1L, RAB11FIP4, RAB17, RAB19, RAB27A, RAB3D, RAB3IP, RAB4A, RAD9B, RALGAPA1, RALGPS1, RALYL, RAP1GAP, RASSF6, RAVER2, RBFOX1, RBM47, RDH12, RDH5, REEP6, REG4, RELCH, REP15, REPIN1, REPS2, RETNLB, RETSAT, RFFL, RGS13, RHOU, RIC8B, RIMKLA, RINL, RMND5B, RNASE4, RNF103, RNF125, RNF128, RNF138, RNF167, RNF186, RNF34, RNF43, RPH3AL, RPP14, RPRD2, RSBN1L, RTN4IP1, RUNDC1, S100A1, SAFB2, SAMD5, SARAF, SARM1, SAT2, SATL1, SAXO5, SCAMP5, SCGB1D2, SCGB2A1, SCLY, SCML1, SCYL3, SEC11C, SEC16A, SECISBP2, SEL1L3, SELENBP1, SELENOP, SEMA4G, SEMG1, SEPHS2, SEPSECS, SERINC4, SFXN2, SFXN4, SGSM1, SGSM3, SH2D6, SH2D7, SH3BGRL2, SH3YL1, SHD, SHLD1, SHTN1, SIAE, SIMC1, SLAIN1, SLC10A5, SLC13A2, SLC16A11, SLC17A4, SLC18A1, SLC18B1, SLC1A1, SLC22A23, SLC23A1, SLC25A15, SLC25A20, SLC25A4, SLC25A44, SLC25A45, SLC26A5, SLC27A2, SLC2A2, SLC2A8, SLC35B3, SLC35D2, SLC35G1, SLC37A4, SLC39A14, SLC39A5, SLC40A1, SLC43A1, SLC44A3, SLC44A4, SLC48A1, SLC4A4, SLC5A1, SLC5A9, SLC6A19, SLC9A3, SMCO4, SMDT1, SMIM11, SMPD2, SMPD3, SMPDL3A, SOD3, SOWAHA, SP5, SPATA18, SPATA2, SPATA6L, SPINK1, SPMIP4, SPNS3, SPR, SRSF6, SRSF8, SSTR1, SSTR5, STARD10, STARD7, STIM2, STXBP6, SUCLG1, SUCLG2, SULT1A1, SULT1A2, SULT1B1, SVIP, SWSAP1, SWT1, SYBU, SYDE2, SYK, SYN2, SYNJ2BP, SYNPR, SYT2, TACC2, TADA1, TADA2B, TARS3, TATDN3, TC2N, TCEA3, TCHP, TCTA, TENT5C, TERF2, TESC, TEX35, TFB2M, TFF3, THAP9, THEM4, THNSL1, THRA, THTPA, TIGD4, TIGD6, TIMM10B, TIRAP, TLCD4, TLDC2, TLE4, TM4SF5, TM9SF3, TMED6, TMEM116, TMEM131, TMEM144, TMEM163, TMEM164, TMEM170A, TMEM181, TMEM205, TMEM220, TMEM229A, TMEM229B, TMEM232, TMEM253, TMEM50B, TMEM63A, TMEM82, TMEM88, TMEM97, TMEM98, TMEM9B, TMPRSS2, TMT1A, TMT1B, TMTC4, TNFRSF11A, TNK1, TNNI1, TOE1, TOM1L1, TOX3, TPD52, TPH1, TPMT, TPPP2, TPRN, TREH, TRIM10, TRIM2, TRIM40, TRIM68, TRMO, TRMT10B, TRMT1L, TRMT2B, TRPM5, TSGA10, TSPAN12, TSPAN13, TSPAN8, TSPO2, TSPYL1, TST, TTC12, TTC13, TTC38, TTC39A, TTLL11, TTLL2, TTLL6, TXNDC11, TXNDC16, UAP1, UBXN8, UFC1, UGT2A3, UGT2B15, UGT2B7, UNC13B, UNC5CL, UPF1, URGCP, USH1C, USP21, USP7, VIL1, VIPR1, VPS13A, VPS13D, VPS36, VPS53, VPS54, VRTN, VTN, VWA5A, VWA7, WNK2, WNT2B, WWP2, XBP1, XK, XPNPEP1, YAE1, YTHDC1, ZBTB7B, ZBTB7C, ZC3H7A, ZCCHC8, ZDHHC23, ZFP3, ZFP36L2, ZFP62, ZFPM1, ZFYVE27, ZFYVE28, ZFYVE9, ZMAT1, ZNF124, ZNF169, ZNF181, ZNF189, ZNF19, ZNF263, ZNF33A, ZNF33B, ZNF396, ZNF397, ZNF429, ZNF44, ZNF443, ZNF485, ZNF493, ZNF552, ZNF554, ZNF557, ZNF564, ZNF57, ZNF620, ZNF652, ZNF664, ZNF672, ZNF708, ZNF711, ZNF75D, ZNF764, ZNF782, ZNF799, ZNF823, ZNRF2, ZSCAN16, ZXDA, ZXDB, ZZEF1
